Paper: PMC13213619 (part 6 of 6)
Source: Rummagene, which extracts columns of genes from supplementary tables. Genes are given as human symbols even where the study used another organism, and not in the table's order.

Column: NIHMS2161455-supplement-MMC3.xlsx-9_RatCD4_TumortoNMU-MG_sig-Gene
Genes (910): BID, BHLHE40, SNX6, TGIF1, SCP2, YWHAB, MAFG, BATF, NDUFA5, GCH1, GNPDA2, SLC75A1, TIMM13, NRP1, MAF, HNRNPLL, SUSD3, RAC2, RPS27A, CPNE7, ARL6IP1, WDR1, RAB3IP, RANBP2, VDAC2, TMEM9B, CDK2AP1, FDX1, PDCD6, ARF4, MBNL2, SUB1, YBX1, SLC25A3, CREM, DNASE1L1, FAM89B, PRNP, CYBRD1, MAT2A, RPS28, HSP90B1, HMOX2, SLC23A2, CASP2, ATP1B3, GRB2, NAP1L5, RIOK3, RPS10, RELL1, PYCARD, EML4, PSMC5, NDUFS5, NDUFA11, AKR1A1, STX6, CD27, KLF4, BCL7C, CCND2, SMARCE1, RPLP1, DNAAF2, VBP1, NFKBIZ, ATP5PF, PYGL, LY6E, IRAG2, CASP3, HSPA5, RAPGEF6, TFRC, YIPF3, PPP1R11, GLRX, GNA15, TRAM1, AIF1L, RACK1, N4BP1, MTCH1, DPM1, OST4, SDF4, RPS3, LGALS1, TOMM20, HCLS1, TDG, TXN, CYP51A1, LRRFIP1, ECE1, RPS23, TNFRSF18, NFIL3, ATP6V0D1, DBI, GLB1, RPL34, CD82, RUNX3, RORA, METRNL, NDUFB2, CWC15, RPL7, ITM2B, SERF2, NENF, CPOX, AK2, IL2RA, GPI, ORAI1, LPIN2, SHISA5, MTDH, KDELR1, ANXA4, LRRC32, USP36, UAP1, COXFA4, GALNT2, PARK7, GM2A, ATP5PO, RPS3A, ORAI2, NUDT4, RFLNB, PSME2, CDV3, TAPBP, NAP1L4, PAM16, TMA7, PRDX2, TGFB1, TFDP1, GNG10, RPL11, CISD1, GALE, B3GNT2, H2AZ2, PSMA6, COX6C, ASGR2, RPL26, CTSC, TALDO1, ARHGAP9, CTSD, CFAP36, PGAM1, HOPX, CD69, FAM107B, DNAJC3, TUBA4A, REEP5, CALR, EIF4EBP1, SH3GLB1, SDF2, PAFAH1B1, ADGRE5, CDC42SE2, NFKBIB, UBD, RAB11FIP1, UQCR10, RASSF3, COX8A, AHNAK, ZFAND5, GNPDA1, TMSB4X, RARA, RPL17, RESP18, ID3, GDI2, IFI27, TAGLN2, EZH2, COX17, UBE2L3, PHGDH, WNK1, ICA1, GBP4, MEA1, DENND5A, SOD1, IL21R, RPL36, PSMB2, LAG3, TRAF3, ERO1A, ARRDC1, BRK1, NFKB2, SERP1, RPL35, CSTB, TRAT1, TSC22D3, RPS15A, ATP6V0A1, TUBA1B, PITHD1, PDCD4, IPMK, LGALS3, SYAP1, TMEM160, GPBP1, GSTP1, RPL12, TAF3, SLC3A2, EZR, CHMP2A, CBLB, TMEM50A, LRP10, SRGN, KLRD1, PPM1B, ARHGDIA, TIPARP, TXNDC17, FGFR1OP2, ACOT9, RTN4, ABHD17B, ARL5A, CNP, FKBP3, HSPH1, MRPS6, SEC11C, EMD, ECH1, RGS1, GPR183, SELENOH, EIF2S2, HECA, CD74, RPL23, ZBTB38, MIF4GD, ARHGAP18, SNX20, ENO1, BASP1, RPL36A, VCL, EIF3A, RPL28, CD200R1, JAML, ARPC2, ATP5F1D, FANCM, GPX1, TAF10, PSMD13, ATP5IF1, CALM1, DUSP5, ALDOA, ATP2A2, SLC48A1, PIGX, VDAC1, RPL6, SAR1A, CST3, SMIM3, RILPL2, TENT5C, KLF6, FKBP2, SDHAF1, VASP, SEC11A, ANXA7, BAG1, EEF1A1, RPS27, MANF, ZNRF2, SOCS1, IFNGR1, ST3GAL4, EIF4E2, ICAM1, TRA2B, PDE7A, RPL4, MAPKAPK2, LDLRAD4, VIM, TAGAP, NDFIP1, CMTM6, HSP90AA1, FUCA1, MXD1, EPRS1, SPATA6, MYO1G, BIRC3, DEK, ENTREP3, COX7C, RPS11, PRKCQ, TM7SF3, FOS, BTG2, SELENOT, RGS10, HMGB2, TOB1, CD200, REL, TMEM134, CD80, CASP4, LMBRD1, ACADL, COQ10B, SESN3, ST13, MXD4, PSMD7, PSMB7, TEX264, LAPTM4A, PTMS, SMPDL3A, ZC3H12D, ANP32B, RGCC, BAZ1A, RAC1, AHI1, NUCB1, ALDH2, DAD1, COPE, RPL39, BCAT1, SEM1, COX6B1, GNAI3, S100A4, LSM1, CLTC, RPL29, PFN1, TPST2, ARPC3, LMAN2, SESN1, RPL37A, PNRC1, PSMA2, COX5A, SEC61G, ATF3, IL4R, DYRK2, NIBAN1, POLR2G, ABHD17C, TNFRSF4, LIME1, CSNK2B, TRIR, OCIAD1, PSMD2, NEURL3, POLR2E, NINJ1, LCK, HNRNPD, BTG1, AGFG1, PHLDA1, NEB, UBE2E3, TAF7, ADAM19, MVB12A, PSMD11, NAA38, NDUFC2, EIF4H, DDIT4, DUSP14, TSPAN13, DOCK9, BCL2A1, JTB, RAF1, LRPAP1, CALM3, ITGB7, LSP1, FOSB, PPP1R15A, TXNRD1, RPL27A, MOB3A, NOL10, ATP11A, PEBP1, COTL1, RPS6, TSPO, JAK1, NSD3, SELL, TMBIM6, ANXA1, YWHAE, CMPK1, ACTG1, TKT, LCP2, OLFM1, CMTM7, SMCO4, CISD2, SSR4, ADSS2, RTRAF, SLC25A4, ARL6IP5, SNRPB, TMEM109, TENT5A, ATP5MK, ANAPC13, NDUFB9, OTULIN, IFNAR2, CDC50A, ZFP36L2, PPP3R1, BCL2L1, RAB9A, RALBP1, PLP2, KLF2, CXCR4, CAMK2N1, NFKB1, GAPDH, CYTH1, ITGB2, STK11, AGPAT5, CD3E, RNF7, SACM1L, LAMP2, PPP1R14B, MBD2, VDR, RAB11A, ICOS, RPL3, SPG21, MGAT4A, ARMCX3, BSG, LIMD2, PRKAR1A, SATB1, MGST1, PPIL1, MT-CO1, CHP1, UBL4A, MT-ND5, STAT3, RPS25, P2RY10, PRDX1, PTPRCAP, PDXK, HDAC1, COX5B, GPX4, UBL5, TMED4, SRP14, RAB10, GSTM1, PIK3IP1, ARHGAP45, PRELID1, ITGB1, ATP6V1E1, RPS8, STOM, TEX261, SRI, SAPCD2, GNG5, HDGFL3, UQCR11, IL33R, SCML4, IFRD1, DRAP1, SUPT4H1, SIN3B, MIEN1, TPM4, GLMP, PLAC8, JUN, DIAPH1, LGMN, BAK1, OXA1L, TMBIM4, ELL2, NCF4, SCPEP1, RBX1, ADARB1, GNG12, ARF5, AKIRIN2, FDPS, RPSA, SH3BGRL3, ATP6V1G1, ATP5MF, PSMA1, DAPP1, BRD8, ATP2B4, RUNX2, ITGB8, PURB, LAPTM5, GRN, TACC1, CNPY2, AGPAT4, RPS7, GEM, AP2M1, IMPDH1, AAMP, MAN1A1, PTPRC, SDCBP, PPIB, GNB1, VCP, DOK2, MKI67, CD48, AASDHPPT, PIM3, PRDX4, NUDT5, TIGIT, UQCRQ, IKZF3, LEF1, BLOC1S1, MIA2, CSRP1, BOLA2, SARAF, ANKRD12, STAT5A, RPS16, S100A6, ODC1, ARF6, SLCO3A1, UBE2M, CDK17, HMGN2, MICOS10, TXNIP, TNFRSF9, ANP32E, GOT1, PRXL2B, CLIC1, NPM1, FKBP1A, ATP5MC3, SMIM14, EGLN3, DDOST, ARPC4, PFKL, MDFIC, COX4I1, NANS, PSMB9, EIF3D, DENND2D, LYSMD2, SQSTM1, GADD45B, EVL, NAA20, ABHD17A, RAP1A, GDA, CYBA, ARPC5, CDC123, ZFP36, SLAMF1, NDUFB7, CYTIP, CLPTM1L, STX11, ENTPD2, RPS29, NEDD9, CTSB, LPXN, RPS15, EFHD2, RPL32, SNRNP48, RBPJ, SUGT1, TXNL1, CLDND1, PPARG, VPS54, GNB2, HCST, PKIB, NPC2, PSAP, GORASP2, SLC12A7, SMAP1, EDF1, S1PR1, DUT, CCM2, POU2F2, CKLF, TMSB10, LPAR6, CRIP1, FCMR, EHD4, CXCR3, SAR1B, MMD, CD99, PSMD8, SAMSN1, PLPP5, PPP1CA, PMEPA1, SAT1, ATP6V0E1, DUSP10, HMGN3, ZNF106, IZUMO1R, CHMP5, FILIP1L, IVNS1ABP, EIF1AD, PI16, LAMTOR4, TRAF1, ATOX1, AMD1, CAPG, GSN, PTPN18, SPCS2, RHOB, FAS, PGK1, ARID5A, CDKN1A, PDIA6, CPE, NOTCH1, EMC10, B2M, CAT, FIS1, ATP2B1, YWHAQ, MLF2, ROMO1, HINT1, UBE2A, CD63, TRAF4, IL2RB, CSK, TMED10, IFITM2, CFL1, CORO1C, ADRM1, PDCD1, STK17B, KLF9, UCP2, GABARAP, PRDX5, CTSA, UBE2N, RPL9, IL2RG, ISCA1, SNAPC1, COPS9, S100A11, ELOB, HIF1A, FHL2, SNX2, DBNL, ATP5ME, MYC, FGL2, TMEM59, IL18R1, SMOX, HEXIM1, PSMA4, RBM38, PSMC3, APOBEC2, TESC, CCL3, SPCS1, INPP5D, CMAS, TPMT, FOXP3, ANXA5, RPL14, YBX3, CHN1, SSR3, MT-ND4, UBA52, PICALM, CD53, ACTB, STMN1, CLINT1, CDKN2C, S100A10, BTRC, ARPC1B, SCARB2, PTGES3, STRAP, HSPA1B, PDIA3, COX7B, TAP1, PGLS, NEDD8, MXI1, CFLAR, CAPN2, GABARAPL2, IDI1, GATA3, PPIG, RAMP1, DDT, GLCCI1, RAB8B, RPL30, UBE2K, CD247, RAMP3, TNIP1, PPP1CC, AVPI1, CD81, UBXN4, RASGRP2, HIGD1A, TNRC6A, PSMB3, RPL19, IRF1, NDUFB3, CAST, NDUFA13, EHD1, BST2, CTSZ, CYRIB, MTCH2, DONSON, SPINT2, FABP5, SH2D2A, TTC39C, PABPC1, MAN2A1, EED, GMFG, EEF1B2, ATP1A1, LDHA, ITM2C, TRIB2, RPL5, NDUFA12, LBH, PSMA3, CYB5A, JUND, ITK, PRDM1, CTSW, TNFRSF1B, H3-5, GOLGA7, LEPROTL1, HSPD1, ATP6V1F, ANXA2, CKS2, RPA3, CD2, NFAT5, KLF13, PSMB1, SPPL2A, S1PR4, MRPL41, SPIN1, RPS21, MPC1, RPS6KA1, MYL6, NDFIP2, MT-ATP8, SEC61B, RPS24, TMEM256, RTN3, MYL12A, CD9, SKIL, PSMA5, RNH1, RNASET2, CCS, RAN, EIF3C, TNFAIP8, TANK, CEBPB, ARL8A, AP2S1, FNTA, CAMK4, PIK3R1, GBP5, CD40LG, RPS27L, ID2, RAB21, EMP3, GNAI2, FTH1, IRAK2, DERL1, ARHGAP15, IFITM1, GHITM, DAAM1, STK39, RHOF, CRLF2, EIF4E3

Column: NIHMS2161455-supplement-MMC3.xlsx-10_RatCD8_TumortoNMU-MG_sig-Gene
Genes (507): SPN, RBMS1, ATP6V0E1, S100A6, VDAC1, HSPH1, IRAK2, SRRM2, H3-3A, EML4, DUSP1, FHL2, PAFAH1B1, TMEM50A, PSMB3, GPX4, CLTC, SEC61B, TNFRSF9, S100A11, RPL35, CDKN1B, DDT, AVPI1, PTGES3, GZMK, GAPDH, CLIC1, GPR174, GNB2, FOS, MYO1G, FAM107B, BRD1, RPS25, RASA2, HSPA4, PGAM1, PTPRCAP, TBX21, SLA, STMN1, UBXN4, ODC1, GABARAPL1, CD274, MYL12A, RILPL2, RPL7, BCL6, ARHGDIA, CD2, GEM, RASGRP2, TNFRSF14, LYSMD2, BCL2A1, OST4, GSTP1, FKBP3, ERN1, CCR5, GLRX, RPLP1, MT-ND1, GLIPR1, DOK1, GIMAP5, DOK2, MTHFD2, TMSB4X, RPS28, RPS27, ENO1, NFKB1, FKBP2, CRIP1, S100A10, JUND, LDHA, OSGIN1, RPS27L, RAB11A, IL18R1, EIF4E2, JAML, RPS24, LDLRAD4, ARPC3, CTSW, SQSTM1, SPAG9, NFKBIA, SKIL, F2R, ID3, WBP4, RPL9, MYC, NSD3, CD63, NDUFA13, NDFIP1, RGCC, ATP5F1D, TXN, RPS6, SRGN, COX7B, MTCH1, CD96, MT-ND3, ACTG1, SAT1, CCDC50, SNX18, ATP5MF, ATP2B4, PSMA1, RPL13, BCL2L1, KLF6, IL2RA, ZNRF2, SERP1, PDE7A, FAM89B, APOL3, GADD45A, RPL32, MAPKAPK2, NEURL3, COX7C, BTG2, ENTPD2, ARHGAP9, SNX20, CD82, PIK3IP1, CAP1, CSK, DNAJC3, TMEM134, HDAC1, YWHAE, SPSB1, CISH, CD74, WDR1, SH2D2A, EVI2A, DEK, MAT2A, UBE2S, SESN3, SMAP1, XCL1, RPL26, DNAAF2, FGL2, ARL6IP5, GORASP2, RPSA, DDIT4, ANP32B, ALDH2, RESF1, CD27, ATP5IF1, RPS7, RGS1, HCST, DUT, HSP90AB1, RPS23, LIMD2, HSPA1B, MDFIC, GPSM3, LPXN, TBC1D10C, DNAJB1, NTAN1, RELL1, GSN, ATP5PF, NEDD9, BSG, DIAPH1, TPRG1L, TAGLN2, ANKRD12, RPL17, RAB3IP, PSMB9, MT-ND2, MSMO1, CREM, TACC1, RBX1, HSP90B1, SUPT4H1, PNRC2, GDA, UBC, SH3BGRL3, ID2, WNK1, MT-CO1, ZAP70, SLAMF6, SDCBP, CCND2, RPS29, IFITM2, TXNL1, DENND4A, NFKBIZ, ZFAND5, CLDND1, TGFB1, RNASET2, RPS5, RGS16, RPS3, B2M, MAGOHB, GZMB, TGIF1, PPP1R10, CD48, COX8A, SH3GLB1, CYTIP, SRSF5, TXNIP, CST7, EZR, BCL7C, HSP90AA1, PDCD4, TAX1BP1, TIPARP, CFL1, JUN, IL2RG, PLEK, NFAT5, ARPC5, GIMAP4, PTPN12, SATB1, RPS15A, CD164, AHNAK, TUBA4A, PRDM1, PRKAR1A, EFHD2, PRKCQ, CBLB, HOPX, PSMA3, RORA, ARHGAP25, RPL36, PPP1R12A, RPS2, RAB8B, CD81, FDX1, LRRFIP1, VASP, CKS2, RPS3A, GNG5, KLRC3, PSMA5, CYBA, EEF2, DAPK2, RGS2, PYCARD, IL2RB, COTL1, IFI27, TOB1, SAMSN1, EIF4A1, SUB1, RAC1, PLAC8, AHR, NR4A1, ITM2B, RGS10, RPL30, CACYBP, ITM2A, CD9, EMD, ENTREP3, ITGB2, LAMTOR4, KLRD1, S100A4, EEF1B2, MALT1, E2F6, COX17, FASLG, RBM38, GMFG, PGK1, RPL29, RALBP1, PMEPA1, ISG15, TMBIM6, BAZ1A, PLAAT3, CYP51A1, ATP2B1, CD7, TNFRSF18, RPL36A, KLHDC2, IRF1, VBP1, VDAC2, RHOB, LIME1, CMTM7, TENT5A, CXCR3, PRELID1, RPS8, RPL5, SMIM3, ROCK2, CHN2, ANXA1, NDUFA5, SAPCD2, CDC42EP3, DUSP5, SLFN5, COX6B1, PURB, MT-ATP8, DBI, TRAF1, USP36, CCM2, SEMA4A, S1PR1, LEF1, SERF2, VIM, MT-ND5, ALYREF, PHLDA1, NR4A3, S1PR4, RPL23, EEF1A1, RASA4, SLC4A7, MYADM, PPIG, ITGB1, INPP5D, EIF4H, RABGAP1L, RPL3, FNTA, KMT2E, GMNN, PRDX5, TUBB4B, SRSF3, ELL2, THOC7, GLO1, COQ10B, RPS19, RPS21, NR4A2, COX4I1, METRNL, CCL5, TAP1, GIMAP7, FOXP1, GRAP, RPL6, IFNGR1, TNFRSF1B, CTSD, SPCS2, TLN1, BOLA2, UGCG, LGALS3BP, TPST2, GPR183, RPL34, TLE3, CAST, BASP1, ANP32E, ISG20, PDCD1LG2, SMAD7, NUDT4, RPL14, YBX3, HNRNPA2B1, UCP2, DUSP2, MXD4, SLC3A2, IFNG, CD53, TRAM1, RPS16, TSC22D3, MBD2, TRAT1, AGFG1, SLC25A4, BST2, GNA13, HEXIM1, CTSC, RPL12, RPL37A, P2RY10, HSPA5, RPL27A, LCP2, TPM4, ZBP1, IL21R, TENT5C, RPL11, MSN, TSPO, FDPS, GLCCI1, ITGAE, ARHGAP15, GPI, PI16, NKG7, ORAI2, TIGIT, TRAF4, PLP2, FOSB, CCL4, SLAMF1, TMA7, ANXA2, ALDOA, CD99, HNRNPD, FGFR1OP2, GNA15, LAG3, ICOS, GZMM, FRMD4B, LAPTM5, BHLHE40, CSNK2B, HNRNPU, PTMS, PPP1R14B, RSBN1L, ACTB, TMSB10, HSPD1, CAPN2, HMGB2, DNAJA1, ACTR2, STAT3, SELL, INPP5F, RAC2, VSIR, EEIG1, TPMT, IFITM1, SERBP1, GPR171, HSPE1, MYL6, SRI, KLF9, ZYX, FCER1G, SMCO4, ARF5, PRDX2, PLEKHA2
